Paper: PMC9406717
Gene lists read by software from the paper's tables and supplementary files (Rummagene). Names were converted to human gene symbols, whatever the organism studied; row order is not kept.

Column: cells-11-02538.nxml--Gene
Caption: consensus sites, theoretically selecting those with a higher probability of binding to hIDE 3′UTR (**Table 1**)  Predicted target RBPs of hIDE 3’ UTR, showing the number and type of binding sites and their conservation in humanRALYELAVL4(HuD)TIA1RBMS3DAZ3HNRNPCKHSRP/FUBP2HNRNP CL1FUBP3
Genes (7): FUBP3 DAZ3 RBMS3 HNRNPC TIA1 RALY ELAVL4
